Gene lists read by software from the paper's tables and supplementary files (Rummagene). Names were converted to human gene symbols, whatever the organism studied; row order is not kept.

Genes (19): ADPRHL1 DOC2B ESR1 DPP6 FREM2 RAB3GAP2 ACTN2 EYS LHFPL3 DACT2 SNTG2 PLEKHA7 ADCY9 KALRN TBC1D22A NKAIN2 LMNTD1 ABR SHC2
Column: 40246_2020_302_MOESM3_ESM.xlsx-工作表1-Unnamed_1
Caption: decreased risk of cancer (OD< 1) from 671 DSVs associated with cancer risk (Fig. **3**)  Additional file 3:. Supplementary Table 3: 20 The frequency spectrum of DSVs

Genes (166): MUC6 PFKFB3 EMID1 SHC2 PPFIA2 ACTN2 PLEKHG4B STOX2 ATP13A4 ZNF28 SPOCK3 SPPL2B RAB31 ABCC5 CACNA1C WDR70 DYM FREM2 LMF1 RARB CCDC73 TTLL5 ATP11A MAP7 UBAP1 UNC13B CACNA1B VGLL4 SBF2 SNTG2 LMNTD1 CACNG7 CRPPA CFAP92 DOC2B PTPRN2 PCMT1 NALCN HSPA4L CSTPP1 ZSCAN5A ULK4 MED16 CBX3 SMYD3 IPCEF1 KCNJ6 TERT PPP1R1C DGKB JAM3 DCDC2 RPH3AL NKD2 DACT2 CNN2 PSMA8 ZFP14 RIMS1 PRPSAP2 TTC34 GALNT9 MUC12 CDK19 KCNIP1 DPP6 PRORP LRRN4 CAMTA1 TENM3 RABGAP1L RSPH14 ALLC DOCK5 ADCK5 BRF1 CAB39L DOCK8 ANO1 MAML2 MALRD1 RPTOR TCEA3 NKAIN2 PIK3C3 AKNAD1 CEP72 CDC42EP5 GOLGA3 MGAT4C CFAP61 ABLIM2 FBLN7 LINGO2 RDH13 LRRC27 NTSR1 ATP2B4 RNF213 PTPRT GRTP1 TMEM43 KALRN CCDC146 CLIC6 ABR EYS CYP4F11 TRAF3IP3 DPH7 ADCY8 MASP2 MYT1 PPP6R2 SHBG CYP4F12 ADPRHL1 ZBTB45 RNF212 ZNF57 TMEM120B GPC6 CHCHD6 DIP2C ANK2 QTGAL ADAP1 DHCR24 SP140L SGSM2 GNG2 ERC1 RASA3 DOCK1 ADARB2 HTR5A ESR1 TBC1D22A HACE1 SOD2 ZZEF1 ARHGAP39 MIMS1 DCLK1 FAM20C MUC17 NIBAN1 CFAP57 EXD3 ADCY9 BCR SMOC2 MINPP1 TADA2A NXN TMEM242 DLGAP2 LHFPL3 PARVB SNTG1 PLEKHA7 ANKRD11 MUC4 MUC19 AHRR AGBL3
Column: 40246_2020_302_MOESM1_ESM.xlsx-671_Cancer-associated_DSVs-Unnamed_5
Caption: sensitivity are crucial for clinical use. Among these methods, the attention-weighted model (AUC = 0.7**1**)  Additional file 1:. Supplementary Table 1: DSV information20201208

Genes (47): MUC17 CACNG7 LRRN4 DIP2C CSTPP1 DYM PLEKHA7 MUC4 CAB39L CFAP92 HACE1 CCDC73 CEP72 BRF1 DOCK5 SBF2 ZZEF1 MUC6 DCDC2 ANKRD11 RPTOR HTR5A DPH7 UNC13B NALCN ANO1 PTPRT ALLC EXD3 CNN2 MAML2 PLEKHG4B DLGAP2 HSPA4L ERC1 PTPRN2 RDH13 DPP6 SNTG2 SHBG PIK3C3 QTGAL RARB MED16 FAM20C ATP11A ADCY8
Column: 40246_2020_302_MOESM1_ESM.xlsx-160_immune-associated_DSVs-Unnamed_5
Caption: sensitivity are crucial for clinical use. Among these methods, the attention-weighted model (AUC = 0.7**1**)  Additional file 1:. Supplementary Table 1: DSV information20201208

Genes (18): RDH13 ANKRD11 CNN2 CACNG7 CEP72 ERC1 HTR5A ANO1 PTPRN2 CAB39L DIP2C BRF1 MUC4 RPTOR ADCY8 PTPRT EXD3 DCDC2
Column: 40246_2020_302_MOESM1_ESM.xlsx-65_Prognosis_associated_DSVs-Unnamed_5; 40246_2020_302_MOESM6_ESM.xlsx-工作表1-Unnamed_5
Caption: sensitivity are crucial for clinical use. Among these methods, the attention-weighted model (AUC = 0.7**1**)  Additional file 1:. Supplementary Table 1: DSV information20201208

Genes (38): SERPINF2 CACNG7 PLEKHG4B MELTF SOD2 SLC25A36 ADCY8 PROP1 PAFAH1B2 DIRAS1 ANKRD11 UGCG GABRA2 MUC4 CEP72 PTPRT GSTT2 DCDC2 MR1 ITPKB CWH43 ERC1 PTPRN2 HTR5A OR4C46 CCT8L2 CNN2 DRD1 DIP2C ZNF883 ANO1 RDH13 CAB39L EXD3 RPTOR CDH4 BRF1 KIF5B
Column: 40246_2020_302_MOESM6_ESM.xlsx-工作表1-Unnamed_6
Caption: DSV genes based on the Cox’s proportional hazards model for survival analysis (Supplementary Table **6**)  Additional file 6:. Supplementary Table 6: Cox proportional

Genes (47): DYM RAB3GAP2 MUC6 ACTN2 ADCY8 SPOCK3 ZBTB45 GALNT9 SCUBE1 TTC34 ZNF57 FBLN7 GOLGA3 MUC12 SNTG2 ESR1 PLEKHA7 EYS NKAIN2 ADAP1 ATP11A DCLK1 FREM2 GRTP1 SGSM2 RAB31 MASP2 KCNMB2 CAMTA1 ABR SPPL2B ERC1 PCMT1 KALRN CFAP61 DPP6 DOC2B DACT2 ADCY9 SOD2 KCNJ6 ADPRHL1 SHC2 LHFPL3 LMNTD1 DPH7 TBC1D22A
Column: 40246_2020_302_MOESM4_ESM.xlsx-2019-08-15_57-deletion-genes-Supplementary_table_4_The_57_specific_genes_in_subjects_with_or_without_family_cancer_history
Caption: with a p value < 0.05 in the cancer and non-cancer groups (Supplementary Table **4**)  Additional file 4:. Supplementary Table 4: 57 The specific genes in subjects

Paper: PMC7802320
